Paper: PMC7839839
Gene lists read by software from the paper's tables and supplementary files (Rummagene). Names were converted to human gene symbols, whatever the organism studied; row order is not kept.

Column: mmc2.docx-1-Kinase
Caption: Supplementary Information
Genes (5): BRAF, LCK, MAP2K1, RAF1, SRC
